Paper: PMC5414939
Source: Rummagene, which extracts columns of genes from supplementary tables. Genes are given as human symbols even where the study used another organism, and not in the table's order.

Column: main.nxml--Diagnosis
Caption: agreement on disease severity was inferior to that of disease detection only (Table 3, **Table 4**)  Kappa analysis of lesion severity assessment by cardiac auscultation compared to echocardiography.aMSMRASARTRPSASDVSDPAH
Genes (5): ARSD NR3C2 AR PAH MTR
